Source: Rummagene, which extracts columns of genes from supplementary tables. Genes are given as human symbols even where the study used another organism, and not in the table's order.

Genes (7): CD36, HMGCR, CYP7A1, LDLR, ACAT2, ABCB11, ACOX1
Column: fnut-08-786571.nxml--Unnamed_0
Caption: by the PrimeScript™RT reagent kit (Takara, Japan). The sequences of primers are listed in **Table 1**  Primer sequences for quantitative real-time PCRHMGCRSREBP-1CCYP7A1ACOX1ACAT2BSEPCD36LDLR

Paper: PMC8685254
